Gene lists read by software from the paper's tables and supplementary files (Rummagene). Names were converted to human gene symbols, whatever the organism studied; row order is not kept.

Genes (26): GSK3B, CDK4, MELK, EPHB2, GRK2, HDAC7, AKT1, HDAC4, TOP2A, TLR9, EGFR, EPHA3, BRAF, EP300, AURKA, RAF1, MAOA, STAT3, RPS6KB1, MMP9, IKBKB, CHEK1, EPHA7, TOP1, EPHA2, NFE2L2
Column: ECAM2021-9132608.nxml--Targets
Caption: three centralities (betweenness, closeness, and subgraph) were determined through the CytoNCA as shown in **Table 2**  Topological parameters of the targetsAKT1EGFRSTAT3EP300CDK4MMP9CHEK1GSK3BAURKARPS6KB1TOP2AEPHA2NFE2L2TOP1TLR9HDAC4RAF1IKBKBEPHA3EPHB2BRAFHDAC7ADRBK1MELKEPHA7MAOA

Paper: PMC8604591
